Paper: PMC6714225
Source: Rummagene, which extracts columns of genes from supplementary tables. Genes are given as human symbols even where the study used another organism, and not in the table's order.

Column: JCMM-23-6368.nxml--mRNA
Caption: the training set, the mRNAs were measured in a separate set of samples from **1**  Differentially expressed mRNAs in IDD patients and normal controls in both the training set and the validation setFold changeUp‐regulatedFGF9SIRT1STXBP4FBXO33SNX19ADAMTS5EZH1SHANK2SLC7A6PCDH10COL7A1HSPH1Rux2C6orf106Down‐regulatedMMP13KLF2CXCR5IGFBP5SNX21DDX5RNF34PIK3CAE2F3
Genes (18): ADAMTS5, COL7A1, CXCR5, DDX5, E2F3, EZH1, FBXO33, FGF9, HSPH1, ILRUN, KLF2, MMP13, RNF34, SHANK2, SLC7A6, SNX19, SNX21, STXBP4
